Source: Rummagene, which extracts columns of genes from supplementary tables. Genes are given as human symbols even where the study used another organism, and not in the table's order.

Genes (50): COL5A2, MFAP2, COL10A1, COL3A1, SCUBE2, COL1A2, CTHRC1, MMP13, POSTN, COL1A1, CXCL9, COL11A1, CILP, CXCL10, AGR3, MGP, BRINP3, CXCL13, MMP3, SFRP4, MUCL1, COL6A3, EPYC, ZG16B, STC2, CHI3L1, FN1, MMP12, COMP, MXRA5, MDK, MMP11, GRP, IL4I1, FDCSP, COL12A1, INHBA, CXCL11, MMP1, ASPN, AZGP1, THBS2, COL8A1, MMP7, COL5A1, AEBP1, LUM, IBSP, CST1, MATN3
Column: oncotarget-07-2555.nxml--Unnamed_0
Caption: in clinical trials for the treatment of breast cancer and other solid tumors (Table **3**)  Selected targets for ADCs in clinical trials for the treatment of breast cancer and other solid tumorsERBB2GPNMBSLC39A6TPBGMUC1MUC16PVRL4

Genes (7): SLC39A6, TPBG, MUC16, NECTIN4, GPNMB, ERBB2, MUC1
Column: oncotarget-07-2555.nxml--Target

Paper: PMC4823055
